Paper: PMC9938127
Source: Rummagene, which extracts columns of genes from supplementary tables. Genes are given as human symbols even where the study used another organism, and not in the table's order.

Column: 41467_2023_36535_MOESM14_ESM.xlsx-Fig_1b-Unnamed_4; 41467_2023_36535_MOESM14_ESM.xlsx-Fig_1c-promoter_name; 41467_2023_36535_MOESM4_ESM.xlsx-TF-ABT_NCVs-Unnamed_4
Caption: a pan-cancer analysis. In total, we predicted 2555 TFA-BT NCVs in the promoters of 8**1**  Dataset 1
Genes (784): NLRC4 LCMT1 TOR1AIP2 IDH3G ATP13A1 PGAP4 SYNJ2BP B3GAT1 LGI4 A1CF FBXW9 LSM1 ORMDL3 HJURP MAP2K4 AXIN1 MOSPD3 PRDM7 MGAT1 ZNF121 CYBC1 SETD9 TBC1D22A SYMPK ATAD3B CANX PARS2 SPECC1L DIAPH3 KRI1 DIXDC1 UGT2B11 NOS3 MGAT2 EXTL3 LARGE1 SLC35D1 RGS7 CNTNAP2 RAB11B EPYC UTP11 MCRS1 HAUS6 EEF1B2 STMP1 LZTR1 TP73 MFAP3L ALKBH1 COMMD2 RTEL1 TOP3B OXNAD1 COPS5 KRTAP4-6 CCDC174 MBD3L1 ZBED8L ARL14EP ATP6AP2 VPS33B GOLM2 AKAP17A SYVN1 CCDC137 TRIML2 PTPN1 AMPD1 ASPSCR1 TXLNG RPL8 SEC14L5 BBIP1 SLC30A6 TRAIP DUSP28 DISP1 TATDN1 TOR1B CARS2 SUPT20H GRIN2A JOSD2 WIPI1 EIF3B MVB12A MBOAT1 CYSRT1 ZNF560 UQCC4 NAPA ABCB9 MELK MYT1L SESN2 CD2BP2 SCFD1 CAPRIN2 METTL14 RRP12 MRPS7 DENND1C CHRNE UBLCP1 ATP13A4 TRMT10C LRRC47 CSNK2A1 CUEDC2 ALG10B ITFG2 NOL7 NSUN6 PITPNM1 GDPD4 VPS52 IKBKB RHPN1 DHX37 RAB11A RHEX ZWILCH URB1 TRAPPC13 NCAPG2 RAB6A GPR78 TRIM23 SKIC2 ARMC10 NPC1 SLC50A1 RABGAP1L CEP68 TIPE1 PCDHA2 UMAD1 PHRF1 OPRK1 WDR74 SDHAF2 COPZ1 C19orf25 YWHAB PHAX RAB3IL1 PHF8 MED15 ARPC2 RAB5IF MTF1 SGK1 SPRTN SLC35F5 SPRR2B FKBP1B TMEM100 ACTL9 UTP20 FN3KRP CBX7 WRAP73 FRG1 PES1 SENP2 ZNF160 ISCA2 WDR82 FBXW11 CEP20 DNAJC18 GIT2 NDUFB9 FBXL18 ING4 CNBD1 RAPGEF4 OR4X2 TMEM208 ANPEP ATP5MK EIF4E1B ASXL2 CCDC157 ZNF691 PCDHB1 PSMC3 DHX16 TRA2A CLHC1 POLR2K TEX10 RPS15 HBB KLHDC8B MCM5 FAM227B GMCL1 NDUFS2 XRCC2 CYP2C9 RPS18 MRPL24 ICE1 RPL13A NKIRAS1 PARN PSMD8 PSG11 TOMM40 KLHL17 ISY1 ZC3H18 EXOC7 ARHGAP21 CIZ1 ANKRD42 MUCL1 SHOC2 GLYCTK AHSA1 NELL1 ZNF875 THYN1 SHLD3 DMD DNM1 MGAT5 RPL29 PHF23 PMM1 ACAD8 ZNF717 ACACB BMP4 CACTIN DBR1 CERS3 SYNJ1 SLC25A44 TTC39A TANK GABRA3 MAP1S NR1H2 ARPC5L VPS9D1 FKBP8 ZNF276 BRINP3 COA6 PRKAB1 PPID ZNF165 C4BPA LALBA FHL3 CCDC61 HELLS CNOT1 MED31 DEPDC5 CYB5R4 NOL4L ELAC2 CEP164 CYFIP1 ADAM29 SPTLC1 DRD5 SAMD12 TCEAL5 AP2M1 FUZ APMAP MAN2A1 SLCO1B3 POLR2J2 COMMD4 CRCT1 CDC23 TTC5 ESRP2 MAP3K13 DPH3 TAF15 TNFRSF10A MYH1 SSR4 ADIPOR1 ACAD9 PRMT3 NAT9 USP42 VPS54 RBM25 EPHA6 ZMAT4 EIF3H BCL2 NCKAP5L DCC PDCD6 AQP3 UTP3 NAA35 TMED2 RAB3C SPRR2D TOLLIP PTK2B BCL6 ATAD2 SP2 IL1RN TPST1 CGGBP1 LHFPL7 ARFGEF3 CCR5 CACNA1A NT5C3A NCALD DNAJA2 CDH13 CSNK1D MEIS2 ZNF778 PSMD11 MRGPRX1 ZNF180 SLAIN2 OR2T6 OR52R1 CNKSR2 RAD51AP1 ZAR1 DHCR7 NADSYN1 GABRA2 TMEM258 MYL12B UXS1 DEPDC4 COG6 SKIL TRIO ANKLE2 OR2B2 PDCD2 CZIB ISY1-RAB43 OR10K1 EXO1 MSH5 FAM131B NOL4 CCDC30 RPL36AL AFAP1 CPD CAPSL CEP85 ASB4 AP3D1 OR4M1 RFX3 STAG3 BRI3 CRHR1 BRD9 SSR3 CCDC51 TMEM234 ANAPC7 C19orf53 MTRF1 FCGR1A CDKL3 SLC75A1 ANKRD24 RCAN2 SYF2 PCDHB12 SMUG1 PPIL2 VPS33A RSPH1 COX10 ATP8B3 WNT8A CSTPP1 TAF11 FAM156A AZIN1 MYCBPAP TOGARAM1 ADAD1 NTAN1 GNPDA2 EHHADH PSMG4 TRPC7 RAB40C CDC20 PTDSS1 CBX3 LHX1 SEC23IP EFCAB11 TTF2 URI1 PLCB3 VMO1 MROH2A SBDS IFRD1 FADS2 HBA2 LRRC37B SF3A1 OR10G2 KCTD13 DBF4B CFH RPL18A LRWD1 MYO5B PPP2R5C PSMA1 DPH2 UEVLD PLAG1 POLDIP3 LDAH ZCWPW1 ZNF385D CNDP2 CCDC107 NFATC3 PNO1 TRPA1 SCAPER TPRG1L CPSF7 BBS10 SETDB2 SCYL2 AOPEP LYSMD4 RALY GLYATL2 NUTM1 GABRB3 MRPS33 FAM167A PEX16 ZNF343 PRPF40B ZBTB3 IL5RA VAC14 YPEL2 TRAPPC14 C1orf159 RAD21 MEF2C EFCAB6 PPIL1 ALG10 MAP7D1 NOSIP BZW1 LCN12 RNF4 GOLGA2 LTBP1 GRID1 AATF NLGN1 WDR46 CCER1 KDM5A GPSM3 RAB30 MBD6 ZNF329 PPP3R1 TFIP11 SMG1 SERPINA3 DDIT3 ETF1 SLC38A12 ZNF558 MAN2B2 GLTPD2 RPA3 OR4C13 YWHAG PANK4 TAX1BP1 ALKBH6 ZZEF1 RPS27 ITPR3 CCDC77 SLC2A13 TCF3 CLIC1 MORC1 PSMC6 ITGB4 KBTBD8 WAS PLA2G6 RNF20 WDR5B RYR2 RABGAP1 EXOC8 TECTB ALB IQGAP1 ERLIN2 FRMD4A S100A8 FBXO48 TRIOBP NUP85 NUMB RPL4 DDX60L GTPBP6 CCDC146 OCIAD2 NPY1R VPS8 ZNF324 USP37 RPL6 ZNF384 CHCHD7 RGS21 UTP23 ALG6 DMAP1 ATP13A3 B3GALT6 PEA15 ACSS2 MXRA7 ANKS1A ZNF595 TBC1D12 RIMOC1 GSTCD CD163L1 CDKN2A MROH6 ARHGEF18 DCBLD1 ADGRE1 RPL34 BIN3 SLC9A4 CXCR4 ANGEL2 SLCO1A2 EIF3G TPD52L1 SRPK2 CDK2AP2 TYW1 PLEKHS1 RP1 RBFOX3 RPS14 RTP1 TRMT13 USH2A SEC14L1 PELI3 LARS1 IFI44L RPL15 RPS3A FOSB DESI2 CHMP4B DSC1 AP2S1 DNLZ FTH1 FEN1 ATP1B3 MEPCE SLC25A17 NELFE ALDOA FAM32A CIMIP2B TMEM230 CIITA ERP44 C17orf100 APLF COX14 POT1 RPS19 GOSR2 WDR48 USP30 GMNN CHRM3 ZNF774 FICD TMEM259 NOP53 FERRY3 PSG4 SDF4 PRKAG1 CLVS1 DACT3 C8orf82 SUN2 HSBP1 PDCD11 POFUT2 ZNF562 MGAM DST CSPP1 GRIA3 ALKBH4 TAF2 CELF1 ADAM28 UVSSA ERGIC3 WSCD1 PLCE1 FAM25A XAGE5 SCN1A ZFP14 CALCR ANKRD53 ASB2 MRPL11 TMEM62 ZKSCAN4 KLF7 ZNF277 KCND2 LCE1E RNF185 SUFU ACVR2A SWI5 MCUR1 TSPAN8 KLK2 DIABLO ZSCAN5B NFIC NOC2L LLGL1 PTER RPE MAGT1 NFATC2IP ZNF837 NF2 LRRFIP2 RBM42 OR4C6 SZT2 MTG2 RPS20 ID2 MIGA2 SLC30A1 AKR1B15 ANAPC5 BTBD16 G2E3 DAAM1 GMDS HOXD9 TAF1C GDAP1 OR10S1 UPK3A SEL1L PTAR1 SEMA6D UGDH CCNJL HYOU1 DGKI ZSCAN21 TMEM196 FGFR2 KATNB1 ANKMY1 KCNS1 NTAQ1 THBS1 ZNF679 EGR1 CMSS1 ART4 OR2L2 CCDC9 ERBB2 MED16 HNRNPUL1 RNGTT ERN1 ZNF14 HIVEP3 LILRB1 FAM168A COQ10B CDC37 MAPKAP1 FAF2 PCF11 ZBTB11 TMA7 CENPH YJU2 FLOT2 SULT6B1 PCLO DNAAF10 SRBD1 EFCAB14 POLR2D YAE1 TMC4 COL13A1 KLHL28 ZNF683 SASS6 PLPPR1 TEDC2 SPIDR TNFRSF1A MED8 RALGAPA2 PLBD1 CSF2RA MORC4 TERT LHPP TXNL1 ZFPM1 PRIM2 EPHB3 INVS TSPAN12 NUP54 RBM22 TMEM39A GTF3C5 MIEF1 SECISBP2 TRAT1 FMO1 SEMA5B TROAP DERL1 MRPS31 CALCOCO1 ZNF226 COPS7B NTS EMG1 CCDC15 CHCHD2

Column: 41467_2023_36535_MOESM14_ESM.xlsx-Fig_1b-TF_binding_information; 41467_2023_36535_MOESM4_ESM.xlsx-TF-ABT_NCVs-TF_binding_information
Caption: a pan-cancer analysis. In total, we predicted 2555 TFA-BT NCVs in the promoters of 8**1**  Dataset 1
Genes (404): SOX9 TCF7L2 EN2 PRRX2 KLF7 GATA3 GATA6 BATF TFAP2E PBX3 HOXC11 SOX4 NR0B1 AHR FOXO6 IRF9 VSX1 ARNT E2F6 GMEB1 PAX8 OLIG2 POU5F1 ALX1 MSX1 STAT5A AR PBX2 DLX2 FOXO3 MYBL2 STAT4 HSF1 MEF2A FOXB2 MAF HSF2 HOXC12 IKZF4 ETV4 HINFP PAX4 HOXB3 FOXO1 ELK4 STAT5B CXXC1 SMAD4 KLF8 MYPOP NR2C2 ZNF691 RREB1 RARG NANOG GATA5 SOX12 ESR1 CDX2 HBP1 TP53 SOX30 FOXD1 ELF4 DLX3 TCF7 HOXD11 ZNF219 OVOL1 ZNF263 HOXC10 HNF1A TEAD4 CEBPG ZIC5 HOXA9 NPAS1 POU2F1 FOXM1 FEV ZFHX3 ETV1 HOXB2 HMG20B ZSCAN4 SMAD1 HOXB8 ISX NFIC SOX2 HOXC8 ARX FOXA3 SRF ZNF143 MESP2 FOXA1 HOXA1 TCF21 ATF3 RARA LHX2 INSM1 RHOXF1 FOXE3 HOXA2 NR2E1 SRY YY2 KLF16 DRGX DLX4 TFAP2C FOXP2 RELB TCF3 KLF13 ZNF354C MEF2D NFAT5 SIM1 NOTO TEAD3 E2F3 TCF7L1 FOXL1 UNCX DLX5 FOXP4 ETV3 RARB TFAP2B NFKB1 ZIC1 ZNF148 E2F5 ATF6 GMEB2 FOXG1 SNAI2 PLAGL1 GLIS3 SPI1 UBP1 GSC2 ETV7 CDC5L LHX9 EGR2 POU3F2 ERG HSFY1 RUNX3 MECP2 FOXE1 HNF4A EPAS1 STAT2 PDX1 SPZ1 TLX3 SOX11 FOXK2 ELF1 MEOX1 ZNF281 POU4F1 TFAP2D POU4F3 IRF7 CEBPD YY1 MEF2B HOXD4 ATOH8 SREBF2 PLAG1 ALX4 ETS1 SHOX SIM2 IKZF1 REL NPAS3 EMX2 CRX MNX1 SHOX2 ELF3 NR2E3 FOXI1 NEUROG1 MBD2 ELK3 CREB1 OTX1 SOX13 FOXH1 ZIC4 MEF2C POU3F4 HSFY2 ARID5A CDX1 TEAD1 GLI1 PAX3 TLX1 HMGA1 ARID2 IRF1 HOXC6 ISL2 GATA1 HOMEZ ESX1 TFAP2A FOXI2 IRF8 FOXJ2 OTX2 ELF5 PRDM16 GABPA FLI1 GATA2 FOXB1 BARX1 ZEB1 DMRT1 STAT1 WT1 ALX3 OSR2 EBF1 SP1 VDR FOXC2 NFATC4 HOXA13 NKX3-1 BARX2 USF2 IRF4 HOXD9 TCF4 PAX7 ZNF384 MAZ EN1 ZNF202 CPEB1 TFDP1 HOXB7 ZSCAN10 ZBTB4 EGR4 ETV5 HOXB5 DLX1 PITX1 SPDEF KLF4 NFE2 CEBPB THAP1 NKX2-5 EGR3 GCM2 BSX TCF12 POU3F1 NFATC3 E2F2 HOXC9 SPIB TFDP2 ZNF333 FOXP3 NFIA GSX2 PGR NR5A2 TWIST1 FOXD3 ZNF740 PATZ1 FOXP1 HOXD13 STAT6 PHOX2A FOXJ3 GCM1 IRX1 NFKB2 TFDP3 CEBPA PRRX1 EHF MYF6 GATA4 POU2F2 ELK1 EMX1 HOXC13 DLX6 PROP1 NFIX KLF6 BARHL2 ZBTB7A POU6F1 NR4A1 FOXO4 IRF5 PRDM1 TAL1 LIN54 EGR1 FOXF2 MYB BACH1 CEBPE ZNF589 HOXD10 MIXL1 ARID3A HIF1A ERF RFX2 IRX3 LBX1 SP2 MEOX2 LMX1B ETV6 POU1F1 VENTX NKX2-6 KLF14 HOXD12 SP4 MESP1 DDIT3 PBX1 HOXB13 CTCFL ONECUT1 ETV2 IRF3 SIX5 ISL1 MSX2 SP7 LBX2 SP8 E2F4 KLF15 NFATC1 SOX10 FOXA2 POU5F1B ATF5 SP3 RELA FOXF1 HIVEP2 TERF2 ELF2 BHLHE41 KLF5 DMRT2 E2F1 LEF1 FOSL1 RUNX2 IRF2 FOXC1 GSX1 ETS2 CUX1 NFATC2 TBP MECOM NR1I3 STAT3 ZNF683 MZF1 VSX2 NOBOX GBX2 ZBTB7B CTCF RAX2 SOX15 XBP1 SOX5 SNAI1 HESX1 RAX E4F1 SP9 PHOX2B PKNOX1

Column: 41467_2023_36535_MOESM14_ESM.xlsx-Supplementary_Fig_1b-Unnamed_0
Genes (11): TRMT10C TERT RPL13A BCL2 DPH3 CDC20 PLEKHS1 TEDC2 BCL6 PES1 OXNAD1

Column: 41467_2023_36535_MOESM14_ESM.xlsx-Supplementary_Fig_9-Unnamed_0
Genes (47): WRAP73 SUPT20H TOMM40 NOP53 ZNF324 HNRNPUL1 CDC20 AHSA1 MAP3K13 ARHGEF18 ICE1 TEDC2 RPS18 IQGAP1 TRAIP TERT SLC30A1 AP3D1 ANKRD42 ALG10B CYSRT1 RPS27 TMEM208 PARS2 MBD3L1 ASPSCR1 YJU2 TAX1BP1 NSUN6 MTF1 ZNF226 FADS2 MYL12B TYW1 RPE SLC30A6 RNF20 ISY1 ATP13A3 PSMC3 RAB40C IFI44L SMUG1 GOSR2 EGR1 PCF11 OXNAD1

Column: 41467_2023_36535_MOESM8_ESM.xlsx-ChIP-seq-TF_Name
Caption: data. ChIP-seq experiment FASTQ files were downloaded from the ENCODE Project69 for 14 datasets (**5**)  Dataset 5
Genes (27): RXRA ETS1 GABPA JUN JUND ZEB1 MAX CTCF MEF2A BATF STAT3 TCF12 USF2 PBX3 SPI1 RELA ATF3 ZNF143 IRF4 MEF2C SRF USF1 BRCA1 GATA2 YY1 REST BCL11A
